Source: Rummagene, which extracts columns of genes from supplementary tables. Genes are given as human symbols even where the study used another organism, and not in the table's order.

Genes (5): B3GNT3 DCTD HSPA12A IFI6 MARK2
Column: 12864_2026_13244_MOESM10_ESM.xlsx-MarchSPol-Unnamed_25

Genes (7): ADGRB1 CEP112 DDX43 FBXO47 JPH1 P2RX1 STAT1
Column: 12864_2026_13244_MOESM11_ESM.xlsx-Hoja_1_-_annotated_MarchSPol_st-Unnamed_25

Genes (11): AVP BRF1 DDX43 LANCL3 MMP14 P2RX1 SLC23A2 SLC5A5 SLC5A7 SPO11 VAV1
Column: 12864_2026_13244_MOESM11_ESM.xlsx-Hoja_1_-_annotated_CabMarch_sto-Unnamed_25

Paper: PMC13726273
